Paper: PMC11089271
Source: Rummagene, which extracts columns of genes from supplementary tables. Genes are given as human symbols even where the study used another organism, and not in the table's order.

Column: HEM3-8-e73-s001.pdf-0-Gene
Genes (24): ARID1A, BRCA1, BRCA2, CCND3, CDK12, CDK4, CDK9, EZH2, FBXW7, FGFR2, IDH2, JAK3, KMT2A, MTOR, NF1, NOTCH1, NRAS, NTRK3, PIK3CA, PIK3CD, PTPN2, SH2B3, SMARCA4, TET2
